Paper: PMC12106085
Gene lists read by software from the paper's tables and supplementary files (Rummagene). Names were converted to human gene symbols, whatever the organism studied; row order is not kept.

Column: 41391_2024_Article_920.nxml-Table_1-Protein_symbol; 41391_2024_Article_920.nxml-Table_2-Antibody_target
Genes (20): TP63 GDF15 AR ANPEP NKX3-1 FOLH1 NAALADL2 SIK2 PTEN AGR2 TBL1XR1 AMACR VPS13A ERG TYW2 MME KHDRBS3 PCLAF VPS28 MSMB

Column: 41391_2024_Article_920.nxml-Table_1-Alias
Genes (14): MME TBL1XR1 AR TYW2 PCLAF AGR2 ANPEP NKX3-1 GDF15 SIK2 KLK3 MSMB FOLH1 AMACR
